Gene lists read by software from the paper's tables and supplementary files (Rummagene). Names were converted to human gene symbols, whatever the organism studied; row order is not kept.

Genes (252): FAM20C NCAPH SUSD6 NRP2 TIMELESS PLAU TIGD2 ARAP1 FLRT2 POGLUT2 STAT2 HS3ST3B1 ADORA1 DDX39A SEMA4C STRA6 VPS54 TBX3 HTRA1 HINT3 MTHFD1 SBK1 HYLS1 CDH11 POLA2 ZFYVE1 PMP22 TK1 OTUD5 CLEC1A COL27A1 DHRS2 PDLIM5 LSM5 PCMTD2 ADORA2B SAPCD2 VWA7 SPATS2L MYOM3 TSC22D4 SSRP1 PNRC1 NUDT4 DYSF SPATA13 CAND1 APOO ZNF862 HACD2 CLEC18A HSDL1 GPC6 CTDSP2 LTBP4 NOL10 CYP2S1 DDX23 EIF1AX EEF1E1 BRD10 MCM2 SPAG5 DRAM1 COPS3 CYP2E1 RAET1E ALYREF HES2 AMOTL1 RBBP7 EHBP1L1 HRH1 PEG10 TTC28 GOLPH3 CASP2 TOMM40 FNBP1 CSRNP2 TPD52 NAA16 LAMB1 MRPL48 MBTPS1 MRPL19 PGGHG CPE FN3K IDUA SAMD9L ARHGAP5 BOK NDUFAF8 MBTPS2 ATP5PB SYNGR2 MAPKAPK5 MSR1 HNRNPU RANBP3 MAPRE3 NFATC1 ERCC6L MYBL2 SLC71A2 RRM2 BRI3BP TMEM167B UBQLN2 PARK7 CBX6 MAD2L1 ILF3 WDR62 SMC1A RANBP1 ACAA1 MRM2 TRIM32 NAA50 STK39 DOCK2 ZER1 DNMBP CCNB1 PLPP2 FMNL3 SLC37A3 OIP5 KLHL24 SART3 MCM10 GTF3C6 RFC3 WFS1 PSMD5 TRIP10 SELENBP1 PARD6B UQCRFS1 COA7 BAZ2A EFCAB14 ARMC9 UNC93B1 MGST1 UBE2B TPP1 HERPUD1 CMTM3 CCT6A COX7B HAVCR1 NHSL3 EDEM2 USP7 COX20 VDAC3 OPRL1 TMPO MYRF SUPT16H MRPS15 VEZF1 NCAPG AFAP1 CCDC33 STEAP3 NINL ACOT2 PRPF40B DENND2B TMA16 BTBD19 DYNC2I2 CCNA2 LRP5 PTPN13 KIF3C LMNB1 ADGRA3 CENPO NDC1 H6PD GPX5 MCM7 NQO1 FHOD1 RRBP1 ZWINT MTCH2 SH3PXD2B KIF11 CTNNA1 IRF2BPL MLXIP LTBP1 MRTO4 INF2 SCUBE1 MOAP1 GSR PLXNB2 MCM4 CELSR1 THEM6 EHD2 VAPA SDR16C5 ATP8B1 RFWD3 MACROH2A1 TXNRD1 NDUFV2 KIAA0040 TPM2 CDH24 FAM120B GLRX3 CPD TRIM9 TGFBI PSME3 PTGDS TMEM41A SLC44A1 SOD1 COQ2 TMEM106B KPNA2 IQSEC2 ALPK2 ZNF517 FLNB SOCS5 EHF STAT6 RAP1GAP SERPINE2 CDCA8 LIPK SHMT1 VASN MYH14 TNFAIP6 HLA-F RASSF3 AHR NETO2 KLF3 STC1
Column: 12885_2017_3832_MOESM1_ESM.xlsx-Table_S3_EMT-dynamic_genes-ALDH3A2
Caption: levels and each EMT stage’s gene expression levels of 254 EMT-dynamic genes (Additional file **1**)  Genes and gene co-expression modules by WGCNA in H358 EMT. Table S2. Genes and gene co-expression modules by WGCNA in A549 EMT. Table S3. 254 EMT-dynamic genes (XLSX 612 kb)

Paper: PMC5719936
